Paper: PMC11971778
Source: Rummagene, which extracts columns of genes from supplementary tables. Genes are given as human symbols even where the study used another organism, and not in the table's order.

Column: 12964_2025_Article_2167.nxml--Unnamed_0
Genes (12): HAVCR2, CCL2, CD28, TIGIT, CD163, CD27, LAG3, HOXC6, MRC1, CTLA4, IL6, GAPDH
